Paper: PMC5637341
Gene lists read by software from the paper's tables and supplementary files (Rummagene). Names were converted to human gene symbols, whatever the organism studied; row order is not kept.

Column: gi-2017-15-3-82.nxml--Critical_gene_s_or_known_syndrome
Caption: 19. Also, 12 cases (28.6%) were VUS, and two cases (4.8%) were benign CNVs (**Table 1**)  Chromosomal microarray resultsTHRB, GLB1, TRAF2, MAN1B1, GRIN1CAPN2SCN1APLP1TPRS15q14.3 deletion syndromeTRPM6SLC6A816p11.2 deletion syndrome16p11.2 duplication syndrome1p36 deletion syndromeGLI2DPP6MAN1B116p11.1 deletion syndromeIL1RAPL1PWRN1FBN1CCDC78LMF1IGF1RPRODH (22q11.2 duplication syndrome)9p duplication syndromeATP2B3, SLC6A8ISPDCNTNAP2MAN1B1,GRIN1STUB1HOXA11POGZ19p13.2 deletion syndromeSMC1ASMC1A, HSD17B10PURAABCD1SKINLGN4X
Genes (24): TRPM6 LMF1 SMC1A STUB1 SKI MAN1B1 CAPN2 POGZ CNTNAP2 GLI2 NLGN4X PURA IGF1R CRPPA CCDC78 IL1RAPL1 ABCD1 PLP1 SLC6A8 SCN1A HOXA11 PRODH DPP6 FBN1
